Source: Rummagene, which extracts columns of genes from supplementary tables. Genes are given as human symbols even where the study used another organism, and not in the table's order.

Genes (9): CYP1A2 CYP1A1 CYP2C9 CYP3A4 CYP2C19 CYP2C8 CYP2E1 CYP2D6 CYP2B6
Column: 1472-6750-11-89.nxml--P450_isotypes_enzyme_inducers
Caption: nuclear factor 4α, and TAT (tyrosine amino transferase). The employed CYP450 markers included CYP1A1, CYP1A**2**  Primer sets and conditions used in quantitative real-time PCR (qPCR)ALBAFPCK18G6PDHNF-4αTATCYP2B6CYP2D6CYP2C9CYP2C19CYP2C8CYP3A4CYP1A1CYP1A2CYP2E1PXRCARAhRUGT1A1LV-BMI-1hBMI-1LV-hTERThTERT

Genes (15): CYP2B6 NR1I2 CYP2E1 CYP1A1 CYP2C8 TAT CYP1A2 CYP2C19 UGT1A1 ALB G6PD AFP CYP3A4 CYP2C9 CYP2D6
Column: 1472-6750-11-89.nxml--Gene

Paper: PMC3198927
